Paper: PMC7982518
Gene lists read by software from the paper's tables and supplementary files (Rummagene). Names were converted to human gene symbols, whatever the organism studied; row order is not kept.

Column: fphar-12-629611.nxml--Identified_targets
Caption: this section, we summarize the related findings of miR-503 in cancer and list in **Table 2**  The expression level and targets of miR-503 in cancerFGF2, VEGFACyclin D3, E2F3PI3K p85, IKK-βSmad7, Smurf2IGF-1RCCND1Smad2, E-cadherinAKT2ZNF217PDCD4E2F3CaSRHMGA2PRKACAPTPN12
Genes (8): AKT2, CCND1, E2F3, HMGA2, PDCD4, PRKACA, PTPN12, ZNF217
